Paper: PMC11909017
Source: Rummagene, which extracts columns of genes from supplementary tables. Genes are given as human symbols even where the study used another organism, and not in the table's order.

Column: 10238_2025_Article_1602.nxml-Table_1-Gene_name
Genes (6): TLR4 CCL2 PTGS2 MMP9 TNF IL10
